Paper: PMC11682894
Gene lists read by software from the paper's tables and supplementary files (Rummagene). Names were converted to human gene symbols, whatever the organism studied; row order is not kept.

Column: fmedt-06-1448317.nxml-Table_1-Unnamed_0
Genes (8): C9 C2 C3 C4A C6 C12orf57 C5 C7

Column: fmedt-06-1448317.nxml-Table_3-Unnamed_0
Genes (5): C2 C4A C3 C6 C5

Column: fmedt-06-1448317.nxml-Table_4-Unnamed_0
Genes (6): C4A C2 C3 C7 C6 C5
